Paper: PMC6082931
Source: Rummagene, which extracts columns of genes from supplementary tables. Genes are given as human symbols even where the study used another organism, and not in the table's order.

Column: fimmu-09-01785.nxml--Influencing_node_s
Caption: PIDs have been introduced (9, 10), and candidate genes and proteins have been suggested (**2**)  Novel primary immunodeficiency (PID) candidatesSYKPRKCBIP3RGAB1LAT2GRB2SHC1MAP3K1MAPK14MAPK3PIK3AP1MAP2K1RAF1MAP3K7RAC1CRACR2AMAP2K4
Genes (5): FCGR2B INPP5D PTPN11 PTPN6 PTPRC

Column: fimmu-09-01785.nxml--Protein
Genes (16): CRACR2A GAB1 GRB2 LAT2 MAP2K1 MAP2K4 MAP3K1 MAP3K7 MAPK14 MAPK3 PIK3AP1 PRKCB RAC1 RAF1 SHC1 SYK

Column: Table_1.docx-0-Targets
Caption: primary BCR activation and response and converted them into a Boolean network model (Table **S1**)  B cell activation Boolean network model update equations. The table lists Boolean equations of protein activation used in the network model and simulations  Click here for additional data file
Genes (63): AKT1 ATF2 BAD BCL10 BCL6 BCR BLNK BTK CALM1 CAMK2G CARD11 CD22 CD81 CDC42 CFL1 CR2 CRACR2A CREB1 CSK DAG1 DAPP1 EGR1 ELK1 ETS1 FOXO1 GAB1 GRB2 GSK3B IKBKB JUN KRAS LAT2 LYN MAP2K1 MAP2K6 MAP3K1 MAPK14 MAPK3 MAPK8 MEF2C MTOR NCK1 NFKB1 NFKBIA ORAI1 PAG1 PIK3AP1 PLCG2 PRKCB RAC1 RAF1 RAP1A RASA1 RASGRP3 RHOA RPS6KB1 SHC1 STIM1 SYK TAB1 TRAF6 VAV1 XYLT2

Column: Table_3.xlsx-Table-S2-ffls-Nodes
Caption: were constructed based on literature evidence. The network is available in SBML format (Table **S3**)  SBML qual. The B cell network model in SBML qual format  Click here for additional data file
Genes (66): AKT1 ARPC2 ARPC3 ATF2 BCL10 BCR BLNK BTK CALM1 CAMK2G CARD11 CD19 CD22 CD40 CDC42 CFL1 CRACR2A CREB1 DAG1 DAPP1 ELK1 ETS1 FOXO1 GAB1 GRB2 GSK3B IKBKB IKBKG JUN KRAS LAT2 LYN MALT1 MAP2K1 MAP2K4 MAP2K6 MAP3K1 MAP3K7 MAPK14 MAPK3 MAPK8 MEF2C MTOR NFKB1 NFKBIA ORAI1 PDPK1 PIK3AP1 PLCG2 PRKCB RAC1 RAF1 RAP1A RASA1 RASGRP3 RPS6KB1 SHC1 STIM1 SYK TAB1 TAB2 TRAF2 TRAF6 VAV1 WAS XYLT2
